Source: Rummagene, which extracts columns of genes from supplementary tables. Genes are given as human symbols even where the study used another organism, and not in the table's order.

Genes (8): CD109 CIB2 DLST ENPP5 MIPOL1 MRPL12 NEK1 YLPM1
Column: 401_2012_Article_952.nxml--Gene_ID
Caption: the low (<3 vessels/core) group and tumours in the medium and high groups (Table **2**)  Genes significantly differentially expressed between tumours with high and low CD105 microvessel densityMRPL12CIB2NEK1YLPM1DLSTENPP5CD109MIPOL1

Paper: PMC3377898
